Source: Rummagene, which extracts columns of genes from supplementary tables. Genes are given as human symbols even where the study used another organism, and not in the table's order.

Genes (50): GNAQ NEU3 RGN MSTN SNCA SGSH PLCB2 HAS2 LRP6 GNA15 CMAS EXTL2 DUSP6 ABHD12 TIRAP PDPK1 EEF1A1 APOE MANBA AOAH IMPA1 GALNT7 PER2 ADCY2 ZFPM2 NR4A1 IDS UAP1 EDN1 DPAGT1 CHRM2 TALDO1 OAS1 TGFB2 ALDOB PRDX6 CPT1A SPP1 CHI3L1 NRG1 MPDU1 HAS3 PYGL FUT4 PITPNM3 ABCB1 APOD FUCA1 KIT GAA
Column: animals-15-01903.nxml-Table_A4-Gene

Paper: PMC12248608
